Source: Rummagene, which extracts columns of genes from supplementary tables. Genes are given as human symbols even where the study used another organism, and not in the table's order.

Genes (506): PTK2B STK32C INSR CAMKV PRKCA SRPK3 STK3 MYO3A ERBB4 PIM3 PDIK1L EPHB4 PRKD2 MAPK1 BRSK2 NUAK1 ADCK5 MAP3K1 LIMK1 LTK MAPK11 STK25 MAPK4 TTN MAP3K19 CAMK1G RAF1 MAP4K1 CDK13 TSSK4 IGF1R CDK12 AKT1 STK4 PAK2 PHKG2 ARAF PDK3 STK10 RPS6KA5 HUNK CSNK1G1 TRIO PRKAA1 TP53RK TEC PRKCG PRKG1 PRKD3 CDK18 CDC42BPA SRPK1 DSTYK COQ8A MAP3K5 PEAK1 PRAG1 OBSCN MST1R TAOK1 NPR1 PRKACG VRK1 CDKL5 BCKDK NEK6 NEK8 HIPK3 NEK11 ROR2 RPS6KA2 BMPR1A PKN1 DYRK2 RIOK3 CLK4 MAP2K7 GSK3A MAP4K5 MAPKAPK2 GRK3 MYO3B AKT2 PNCK MATK ROCK2 STKLD1 EPHA5 PRKCH IKBKE PKN3 ACVRL1 MAP3K4 MOS TBK1 MAP3K20 MARK1 GRK1 CDK3 PRKCB PRKG2 MAP4K4 ERN1 CSNK1G3 EIF2AK2 ADCK2 EIF2AK3 TEX14 NTRK1 MAPK12 TSSK6 BRDT CILK1 LMTK1 TRIB2 PLK1 STK40 PTK2 PINK1 CSF1R EPHA8 DYRK3 MAPK15 CDK15 MAP3K2 SGK2 GRK6 KIT AMHR2 CLK2 IRAK1 BMX GSK3B SGK1 FLT1 ITK MAST1 TXK PAK1 PAK6 CDK17 MAP2K4 DCLK1 NEK9 BRD2 NRK SGK3 TNIK GAK PDGFRA CDKL2 PSKH1 CAMKK2 CDC7 BCR STK38 CDK2 MAPK13 TTBK2 FGR PKMYT1 SIK1 MASTL KSR1 AAK1 SRC SYK RYK FER JAK1 CDK11A PAK4 GRK2 NEK3 FGFR2 CAMK4 NEK7 ALPK3 CDKL1 DAPK3 PKDCC LRRK2 TRIB1 PRKACA STK36 ULK4 PAK3 CDK1 TGFBR2 CHUK MYLK NEK1 CDK14 INSRR ULK2 FASTK ZAP70 STK11 UHMK1 IRAK2 CDK10 EPHB2 SIK3 MAP2K6 EPHA1 RPS6KL1 STK24 ATR HIPK4 CIT MYLK4 STK16 MAST3 AURKC MAP3K9 HCK PRKCQ FYN ROR1 SNRK JAK2 ULK1 PTK6 MLKL NPR2 CAMK1 ERBB3 BRD3 MAP3K15 MUSK LIMK2 COQ8B MARK3 DYRK4 PRKDC MAP3K13 BUB1B FLT3 BRD4 IRAK4 MAP2K1 PASK CLK1 MAST4 BRAF CDK4 TGFBR1 AURKB RIPK2 PIM1 EPHA2 MOK TRIM24 STK33 SMG1 ABL1 MAPK9 POMK RIOK1 MARK2 KDR MAP3K6 STK35 DDR1 SRPK2 NTRK2 CSNK2A1 PTK7 ACVR1C JAK3 MAPKAPK3 STK39 EGFR STK32B LMTK3 TNK2 STK26 PDGFRB TNNI3K CAMK2B SBK2 DCLK2 AXL NEK5 MAPK14 TESK1 ALK CDK20 RET STK38L OXSR1 FGFR4 DAPK2 RPS6KB2 CHEK1 SBK1 YES1 MAP3K8 CASK CDK6 PIK3R4 ROS1 TRIB3 SIK2 CDK19 MAK PLK4 MYLK2 CSNK2A2 MAPK8 GRK5 SCYL1 WHR1 ACVR1B MAST2 STK17B VRK2 CLK3 FLT4 LYN ALPK2 ACVR2A CDK9 PRKCZ TAF1L MELK PRKX SCYL2 STK32A MKNK2 CDKL3 EIF2AK4 TIE1 EPHA3 MAPK6 PBK MAP3K11 PLK3 TAOK2 AKT3 RPS6KA3 LMTK2 TTK ACVR1 RPS6KB1 SLK BLK LRRK1 MAPKAPK5 TEK EPHA6 BMP2K LATS1 STRADA EIF2AK1 SPEG MAP4K2 RPS6KA1 PRKD1 MAPK7 NRBP2 IKBKB ILK PRKCD PIM2 MET TLK1 PRKCI EPHA7 RPS6KA6 MINK1 NLK WNK4 EEF2K DDR2 MAP2K3 TAOK3 PDK2 PXK EPHB1 BMPR1B SCYL3 EPHB6 TRPM7 BRSK1 MAP3K7 MAPK10 TRIM28 AURKA NRBP1 KALRN GUCY2D CSNK1A1 MAP4K3 MAP3K12 STK17A ALPK1 TRRAP PDK4 NEK10 BTK CDC42BPB RPS6KA4 CDK5 TYK2 TRIM33 STYK1 FES MKNK1 RIOK2 IRAK3 PHKG1 CSNK1G2 NEK4 ROCK1 TBCK EPHA10 CDK16 TAF1 ATM TRPM6 TESK2 RIPK3 CSNK1E BMPR2 CDK7 RIPK1 ADCK1 STRADB GUCY2C MAP3K14 HIPK1 HASPIN MAP3K10 ERN2 NUAK2 DAPK1 PDPK1 GRK4 CHEK2 ANKK1 GRK7 CAMK2D RNASEL PDK1 WNK2 LCK MAP2K2 PRKCE KSR2 MAPK3 TYRO3 TLK2 PRP4K STK31 PRKAA2 CSNK1D PRKACB PAK5 VRK3 CDKL4 FGFR3 PLK2 NTRK3 MARK4 WNK3 FGFR1 FRK CDC42BPG WEE1 MAP2K5 DYRK1A DYRK1B ACVR2B WNK1 HIPK2 EPHA4 PKN2 CAMKK1 BUB1 EPHB3 LATS2 TTBK1 ABL2 RSKR CAMK1D MAP3K3 RPS6KC1 MTOR CSK ERBB2 TSSK3 SRMS RIPK4 MERTK CSNK1A1L HSPB8 TNK1 CAMK2G NEK2 CAMK2A DCLK3 DMPK MYLK3 CDK8 ULK3
Column: Data_Sheet_1.csv--Unnamed_1
Caption: Encyclopedia of Genes and Genomes Ontology (KO) pathway analysis and Gene Ontology (GO) analysis (**Supplementary Data 1**)  Click here for additional data file

Paper: PMC8984157
